Paper: PMC9988687
Gene lists read by software from the paper's tables and supplementary files (Rummagene). Names were converted to human gene symbols, whatever the organism studied; row order is not kept.

Column: 41390_2022_Article_2148.nxml--B; 41390_2022_Article_2148.nxml--Unnamed_6
Caption: assay by reweighting the original model coefficients by means of multiple linear regression (Table **2A**)  Three alternative representations of the KD classifier modelsqRT-PCR probeINTERCEPTCACNA1EDDIASKLHL2PYROXD2SMOXZNF185LINC02035CLIC3S100PIFI27TIGITCD163RTN1
Genes (12): CLIC3 RTN1 CACNA1E PYROXD2 KLHL2 CD163 DDIAS ZNF185 IFI27 TIGIT SMOX S100P

Column: 41390_2022_2148_MOESM1_ESM.xlsx-Table_S3-Table_S3
Caption: a shortlist of potential reference genes was created (Supplementary Fig. S3 and Supplementary Table **S1**)  20211215_Bridging paper_supplemental Tables
Genes (14): RTN1 SSU72 AURKAIP1 CLIC3 S100P TIGIT IFI27 KLHL2 DDIAS PYROXD2 ZNF185 CACNA1E SMOX CD163
